Paper: PMC12800947
Gene lists read by software from the paper's tables and supplementary files (Rummagene). Names were converted to human gene symbols, whatever the organism studied; row order is not kept.

Column: crt-2025-1182.nxml-Table_2-Target
Genes (5): CD276, ERBB2, ERBB3, PTK7, TACSTD2
